Paper: PMC12802598
Source: Rummagene, which extracts columns of genes from supplementary tables. Genes are given as human symbols even where the study used another organism, and not in the table's order.

Column: mmc1.pdf-3-Gene; mmc3.pdf-9-Gene
Genes (76): A1CF, ABCA1, ABCG5, ABCG8, AMIGO1, ANGPTL3, ANKDD1B, APOA1, APOA5, APOB, APOE, ASAH2B, ASGR1, ATG4D, BCAM, BCL3, CEACAM20, CELSR2, CLPTM1, DNM2, DOCK6, DOCK7, EIF3G, ERCC1, FCGRT, FGB, GARIN3, GLTPD2, ITK, JAK2, KANK2, KRI1, LCAT, LDLR, LIPC, LIPG, MARK4, MFSD11, NECTIN2, NKPD1, NOTCH4, NPC1L1, NR1H4, OR13C8, PCSK9, PGM1, PLG, POLR1G, PPARA, PPP1R37, PVR, RIPOR1, SCARB1, SF3B1, SH2B3, SHBG, SIK3, SLC22A3, SLC33A1, SMARCA4, SNX8, SRSF2, STAB1, SYPL2, TAP2, TDRD15, TM6SF2, TNXB, TOMM40, TSBP1, UGT2B7, VARS1, YIPF2, ZFHX3, ZNF177, ZNF224

Column: mmc1.pdf-4-SH3TC1; mmc3.pdf-10-SH3TC1
Genes (39): ABCA1, ABCA6, ABCG5, ABCG8, ALB, ANGPTL3, APOA1, APOA5, APOB, APOE, ASGR1, ASXL1, CALR, DOCK7, FGB, G6PC1, GIGYF1, HBB, JAK2, LCAT, LDLR, LIPC, LIPG, NECTIN2, NPC1L1, NR1H4, PCSK9, PGM1, PLG, SCARB1, SF3B1, SH3TC1, SLC33A1, STAB1, TAP2, TIMD4, UGT2B7, YIPF2, ZNF229

Column: mmc1.pdf-5-Gene; mmc3.pdf-11-Gene
Genes (76): ABCG5, AMIGO1, AMPD2, ANGPTL3, ANKDD1B, AP1G1, AP1M2, APOA1, APOA5, APOB, APOC1, APOE, ASGR2, BCAM, BCL3, BEST2, BSND, C17orf107, C19orf38, CARM1, CBLC, CDPF1, CELSR2, CERT1, CKM, CYB561D1, DNM2, DOCK7, EIF5A, ELAPOR1, FADS1, GARIN3, GATAD2A, GCNT4, GDF7, H4C1, HAVCR2, HLA-DQA1, HLA-DQB2, HS1BP3, HSPA1A, IGF2R, ILF3, IRF2BP1, IST1, KANK2, LAMTOR3, LCAT, LDLR, LIPG, LPAR2, MARK4, MAU2, MED7, MPDU1, NOTCH4, PCSK9, PHLPP2, POLR1G, PPT2, RELB, S1PR2, SMARCA4, SNX17, SRSF2, SYPL2, TDRD15, THADA, THAP11, TMED1, TOMM40, TRMU, USP1, USP24, ZPR1, ZYG11B

Column: mmc1.pdf-6-EIF3G; mmc3.pdf-12-EIF3G
Genes (75): ABCG5, AMPD2, ANGPTL3, ANKRD31, APOA1, APOA5, APOC1, APOE, ATG4D, ATRAID, BCAM, BCL3, BRD2, BSND, C17orf107, CARM1, CBLC, CDPF1, CELSR2, CFAP276, CFB, CHRNE, CKM, CLPTM1, DNM2, DOCK6, DOCK7, ECSIT, EIF3G, EIF5A, ELP5, FBXW9, FCGRT, GDF7, GIPR, GLTPD2, HLA-DMA, HLA-DRB5, HS1BP3, IGSF23, ILF3, KANK2, KRI1, LCAT, LDAH, LDLR, LPAR2, MARK4, MAU2, MINK1, MPDU1, MYBPHL, NECTIN2, PBX4, PCSK9, PHLPP2, POC5, POLR1G, QTRT1, RELB, RFXANK, RGL3, RNF5, SLC17A2, SMARCA4, SPAG7, SPC24, SRSF2, ST3GAL4, TAGLN, TAT, TMEM161A, TOMM40, TXNL4B, USP24

Column: mmc1.pdf-7-SYPL2; mmc3.pdf-13-SYPL2
Genes (75): ABCA1, ABCG5, AMPD2, ANKRD31, APOA1, APOB, APOC2, APOE, ATG4D, ATXN1L, BCAM, BCL3, C19orf38, DNM2, DOCK7, DYM, ELAVL3, ELP5, GATAD2A, GCNT4, GDF7, GEMIN7, HAVCR1, HLA-DRB1, HP, IFT172, IGSF23, ILF3, ITK, JUNB, KANK2, KHK, KRI1, LAPTM4A, LCAT, LDAH, LDLR, LPAR2, MARK4, MARVELD3, MINK1, NDUFA13, NECTIN2, NEU1, PDE4A, PHLPP2, PLEKHH2, POC5, POLR1G, PPARG, PPP1R37, PSRC1, PVR, QTRT1, RELB, RHOB, RNF5, SIDT2, SLC22A3, SLC44A2, SMARCA4, SORT1, SPC24, ST3GAL4, TAGLN, TMEM161A, TMEM167B, TMEM61, TOMM40, USP24, VMO1, ZMYND15, ZNF180, ZNF223, ZNF441
